Paper: PMC8160820
Source: Rummagene, which extracts columns of genes from supplementary tables. Genes are given as human symbols even where the study used another organism, and not in the table's order.

Column: ijms-22-05344.nxml--Retinoprotective_Protein
Caption: vasculature [4]. Representative examples of retinoprotective proteins are briefly discussed and summarized in the **Table 1**  Representative examples of mechanisms of action for retinoprotective proteins *Cellsinsulin-like growth factor 1FGF-2CNTFBDNFNGFVEGFpituitary adenylate cyclase-activating polypeptideVIPIGF-1SRIFproinsulinINS
Genes (7): FGF2 INS NGF CNTF VIP VEGFA BDNF
